Source: Rummagene, which extracts columns of genes from supplementary tables. Genes are given as human symbols even where the study used another organism, and not in the table's order.

Genes (11): IFIT2, OAS1, STAT2, NOS2, MX1, CYBA, CYBB, CCL2, CCR2, GAPDH, STAT1
Column: Table1.pdf-0-Gene

Paper: PMC13581795
